Paper: PMC10289276
Source: Rummagene, which extracts columns of genes from supplementary tables. Genes are given as human symbols even where the study used another organism, and not in the table's order.

Column: iovs-64-7-32_s005.xlsx-Supplementary_Table_5-Supplementary_Table_5_The_angiogenesis-related_genes_screened_in_the_GSEA_database
Caption: We screened 51 angiogenesis-related genes through the GSEA database (**Supplementary Table S5**)  Supplement 5
Genes (43): SMAD1, EIF2B4, TEK, PRKCB, HIF1A, EIF2B1, PTK2, CREBBP, EIF2B5, PLCG1, ELAVL1, MAPK14, PIK3R1, PDGFRA, EIF2B3, TIMP2, SRC, EIF2S1, PRKCA, PDGFB, VEGFA, SHC1, KDR, EIF2S2, FLT4, NOS3, FGFR2, EIF1, PIK3CA, ARNT, MAPK1, PIK3CG, MMP9, EIF1AX, FLT1, EIF2B2, VHL, ANGPT1, TIMP3, FGF2, AKT1, EIF2S3, HRAS

Column: iovs-64-7-32_s003.xlsx-Supplementary_Table_3-Supplementary_Table_3_Expression_of_upregulated_genes_in_PDR_samples_in_the_GSE94019_and_GSE102485_datasets
Caption: patients with PDR, including 5326 downregulated genes (Supplementary Table S2) and 73 upregulated genes (**Supplementary Table S3**)  Supplement 3
Genes (58): ZNHIT1, IGFBP3, CUL4A, ZNF708, COX15, SUMF1, TMED9, HSPB7, COX7A2, MESD, WDR37, RGPD6, PPIE, DMAC1, HNRNPA1, AAMDC, TRIM35, KRT34, UBE2G2, SLU7, SOX3, ORMDL3, GCDH, HMGCR, ZFTA, EPS8L2, PDCD2, UVRAG, OSBPL2, ENOPH1, MAOA, MOCS2, RRP15, SYNC, BSDC1, PDCD6, CCDC47, IMPDH2, EIF3C, PIN1, ACSF3, CYB561D1, LRCH3, TMEFF1, RILPL1, GALNT3, C2orf68, WBP4, EMC3, GET3, BLMH, UQCRQ, GPHRB, KRT19, IGFBP1, H4C14, NMT2, HERC1
